Paper: PMC8575309
Gene lists read by software from the paper's tables and supplementary files (Rummagene). Names were converted to human gene symbols, whatever the organism studied; row order is not kept.

Column: ppat.1010013.s010.xlsx-Tabelle1-Unnamed_1
Caption: we identified nine hits significantly regulating PrPC, six of which controlled PrPC levels post-translationally (**S6 Table**)  Summary of the final nine hits.(XLSX)  Click here for additional data file
Genes (8): APLP2 COPG1 COPZ1 NXF1 PUF60 PUM1 SF3A1 TMCC2

Column: ppat.1010013.s005.xlsx-B-GENE_SYMBOL
Caption: (SSMD < -4 or > 4 and/or p >10−15; Sheets A and B in **S1 Table**)  Whole genome-RNAi screen results.(A) Summary excel sheet for the primary screen dataset involving SSMD, log2fold change and p-values for each replicate. (B) Summary of the 743 candidates that were validated in the secondary screening round.(XLSX)  Click here for additional data file
Genes (575): AAK1 ABCA9 ABCB11 ABHD4 ACAT1 ACTBL2 ACTG2 ACTR3 ADAMTSL3 ADAT1 AFP AGK AIF1L AIG1 AK4 AKNAD1 AKT3 ALDH1A2 ALDH3A1 ALG3 AMZ2 ANAPC10 ANGPTL2 ANKDD1B ANKK1 ANKRD50 AP1S2 AP5S1 APLP2 APOBEC3G AQP3 ARFGEF2 ARG1 ARHGAP29 ARHGAP30 ARHGEF9 ARID3A ARK2C ARMC2 ARNT2 ASIC5 ASPSCR1 ASTE1 ATF7 ATOH1 ATP13A5 ATP2B1 B4GALNT3 B4GALT4 BAIAP3 BCAR3 BCOR BET1L BHLHE22 BICC1 BMP3 BPI BRAT1 BTAF1 BTN3A3 BUB3 C11orf68 C12orf76 C14orf119 C18orf63 C1QTNF9 C1RL C7orf25 CA13 CA7 CAB39L CACNA2D4 CADM2 CASP5 CASQ1 CBR1 CBX4 CCDC178 CCDC190 CCDC85B CCDC90B CCNK CCT6A CD37 CDC25B CDCP1 CEACAM16 CEACAM8 CENPL CEP15 CEP250 CERKL CFAP141 CFI CHML CHRDL1 CHRM2 CHRNA5 CLCA4 CLDN14 CLDN7 CLIC1 CLINT1 CLK4 CLMN CLNS1A CLPS CNGA1 CNIH2 CNN1 CNOT10 COL1A2 COL4A4 COMT COPG1 COPZ1 CPE CPNE1 CR1L CRELD2 CRIPTO CRK CSMD3 CSN1S1 CSPG4 CTXN3 CUL1 CUL3 CXorf66 CYBC1 CYTH3 DACT1 DBF4 DCST2 DCUN1D1 DEFB114 DEFB123 DENND4C DGKQ DMP1 DNAH3 DNAJA4 DNAJC30 DOK4 DPM3 DTL DYNLT2B DYRK1B DZIP1 EBF1 ECM1 EDF1 EDRF1 EFNA4 EFTUD2 EIF2AK4 EIF2B1 EIF2B5 EIF3G ELF1 ELMOD2 ELSPBP1 EPHA7 ERAP1 ERF ERICH5 ESCO1 ETHE1 FAHD2B FAM184A FAM185A FAM9A FANCF FASTKD3 FASTKD4 FBXO5 FKBP2 FKBP5 FRMD1 FRMD6 GABRB1 GALNT10 GALNT2 GDAP1L1 GDF7 GFOD1 GJA10 GLO1 GLYATL3 GPR137B GPR17 GRHL2 GRIK3 GRIN3A GRIN3B GRIP2 GRM8 GTF2H4 GTF2IRD2 GTF3C1 GTPBP6 GZMA H1-6 H2AC1 H3C15 HAPLN1 HAUS7 HCK HEATR9 HIPK1 HLA-B HOXA11 HOXD3 HOXD4 HSPA6 HTRA4 HUS1 IL17REL IL27 ING1 INPP1 IRF2BP2 IRF8 IRGM ISL1 ITGB3BP IWS1 JPH2 KANSL1 KCNA1 KCNH3 KCNJ4 KCNK12 KCNK7 KCNV2 KCTD10 KCTD14 KISS1R KLK4 KLK7 KPTN KRTAP12-3 KRTAP20-1 KRTAP3-1 KRTAP5-10 KRTCAP3 LANCL2 LDHA LEFTY2 LEKR1 LHFPL1 LILRA4 LILRA5 LMX1A LPGAT1 LPIN2 LRIF1 LRP1 LRP6 LRRFIP1 LRRN2 LSAMP LTA4H LUZP2 LYZL4 MACC1 MAGEA4 MAGEE1 MAMDC2 MAP3K3 MAP4K2 MAP6 MAU2 MBD4 ME1 MED19 MEN1 METTL18 MOCS2 MOSPD1 MPPED2 MPV17L2 MROH6 MRPL12 MRPL21 MRPL38 MRTFB MST1R MT4 MTFMT MTMR7 MTRES1 MTRR MYF5 MYL3 MYOD1 NAMPT NCAPG NCF4 NCMAP NDUFAF8 NDUFB3 NKTR NLRP10 NLRP7 NME1 NOC3L NOL10 NOP16 NOTCH4 NPTX2 NRARP NRG2 NRN1L NRP2 NSL1 NTAN1 NTF4 NTN1 NUB1 NUDC NUP50 NXF1 OASL ODAM OGT OLR1 OR10AG1 OR10S1 OR13H1 OR13J1 OR1N1 OR2A25 OR2T34 OR4D2 OR52N2 OR5M11 OR5P3 OR6T1 ORC3 OTULIN PACSIN1 PAFAH2 PAICS PAK6 PAPSS1 PARP14 PARP6 PATL1 PAX6 PCARE PCDH19 PCDH9 PCK2 PCNP PCNT PCNX4 PDC PDIA6 PEX6 PGAP3 PHETA1 PHLDA3 PHLDB3 PI4K2A PIN1 PIP4P1 PLAGL2 PLCH2 PLK1 PLSCR5 PM20D2 PMS2 PNLIP POC1A PODNL1 POLE POLE2 POLR2I POMC POU2AF1 PPIG PPP1R1A PPP1R9A PPP4R3B PRDM1 PRKACB PRNP PRPF39 PRR13 PRR27 PRSS53 PRSS8 PRX PSMD5 PSPH PTK6 PUF60 PUM1 PXDC1 RAB11FIP2 RAB33A RAB41 RAD51B RALBP1 RASD2 RBMS2 RCE1 RDH12 RESF1 RFX5 RFX7 RHBDD1 RIC1 RIC3 RIMBP3 RNASEH2C RNF180 RNMT ROPN1L RPL14 RPL34 RPL37 RPL6 RPL9 RPLP0 RPS14 RPS19 RPS28 RRM1 RRM2 RRP36 RTCB RTP4 RUNX3 SACK1A SAMSN1 SART1 SATL1 SCAP SCN3B SDR16C5 SEC61A1 SEMA3F SEMG2 SENP5 SERPINA9 SESTD1 SF3A1 SFRP4 SGCD SH2D1B SHD SKA2 SLA2 SLAMF8 SLC17A8 SLC38A2 SLC39A5 SLC4A4 SLC6A19 SLU7 SMAD2 SMARCD2 SMIM21 SMTNL2 SOFU1 SP3 SP6 SPACA3 SPATA18 SPATA45 SPEG SPN SPRYD4 SPSB2 SREBF1 SRGAP3 SSRP1 ST6GAL2 STAT4 STMN4 STOM STON1 STRA6 STUM SWI5 SYDE2 SYNE2 SYT3 TAF1D TBATA TBC1D22B TBC1D26 TCTN2 TESC TFAP4 TGFB3 THAP5 TIFA TIMM8B TM4SF18 TMCC2 TMEM119 TMEM161A TMEM202 TMEM236 TMEM266 TMEM268 TMEM41B TMEM50A TMOD1 TMOD4 TMUB1 TNFSF9 TNNT2 TOMM40L TOP3B TOR1AIP2 TPST1 TPST2 TREX2 TRIM61 TRIM7 TRMT112 TSKS TSPO2 TSPYL1 TSPYL5 TSSK6 TUBA3C U2SURP UBAP2 UBC UHRF2 UMOD UNC50 UPK3A USP7 UVRAG VAMP8 VANGL1 VAPB VIPAS39 VPS11 VPS53 WAPL WDR76 WNT5B WNT7A XKR8 YIF1A YIPF6 YTHDF3 ZBTB21 ZBTB43 ZC3H12B ZC3H12D ZC3H15 ZFP36L1 ZKSCAN8 ZMYM4 ZNF134 ZNF211 ZNF449 ZNF454 ZNF496 ZNF564 ZNF586 ZNF607 ZNF655 ZNF707 ZNF772 ZRSR2 ZYG11B

Column: ppat.1010013.s009.xlsx-Tabelle1-GENE_LISTS_SORTED_BY_MAGMA_RANK
Caption: and other confounders like gene size. No genes surpassed thresholds that consider multiple testing (**S5 Table**)  MAGMA and VEGAS scores for the comparison of PrPC hits and sCJD GWAS dataset.(XLSX)  Click here for additional data file
Genes (575): AAK1 ABCA9 ABCB11 ABHD4 ACAT1 ACTBL2 ACTG2 ACTR3 ADAMTSL3 ADAT1 AFP AGK AIF1L AIG1 AK4 AKNAD1 AKT3 ALDH1A2 ALDH3A1 ALG3 AMZ2 ANAPC10 ANGPTL2 ANKDD1B ANKK1 ANKRD50 AP1S2 AP5S1 APLP2 APOBEC3G AQP3 ARFGEF2 ARG1 ARHGAP29 ARHGAP30 ARHGEF9 ARID3A ARK2C ARMC2 ARNT2 ASIC5 ASPSCR1 ASTE1 ATF7 ATOH1 ATP13A5 ATP2B1 B4GALNT3 B4GALT4 BAIAP3 BCAR3 BCOR BET1L BHLHE22 BICC1 BMP3 BPI BRAT1 BTAF1 BTN3A3 BUB3 C11orf68 C12orf76 C14orf119 C18orf63 C1QTNF9 C1RL C7orf25 CA13 CA7 CAB39L CACNA2D4 CADM2 CASP5 CASQ1 CBR1 CBX4 CCDC178 CCDC190 CCDC85B CCDC90B CCNK CCT6A CD37 CDC25B CDCP1 CEACAM16 CEACAM8 CENPL CEP15 CEP250 CERKL CFAP141 CFI CHML CHRDL1 CHRM2 CHRNA5 CLCA4 CLDN14 CLDN7 CLIC1 CLINT1 CLK4 CLMN CLNS1A CLPS CNGA1 CNIH2 CNN1 CNOT10 COL1A2 COL4A4 COMT COPG1 COPZ1 CPE CPNE1 CR1L CRELD2 CRIPTO CRK CSMD3 CSN1S1 CSPG4 CTXN3 CUL1 CUL3 CXorf66 CYBC1 CYTH3 DACT1 DBF4 DCST2 DCUN1D1 DEFB114 DEFB123 DENND4C DGKQ DMP1 DNAH3 DNAJA4 DNAJC30 DOK4 DPM3 DTL DYNLT2B DYRK1B DZIP1 EBF1 ECM1 EDF1 EDRF1 EFNA4 EFTUD2 EIF2AK4 EIF2B1 EIF2B5 EIF3G ELF1 ELMOD2 ELSPBP1 EPHA7 ERAP1 ERF ERICH5 ESCO1 ETHE1 FAHD2B FAM184A FAM185A FAM9A FANCF FASTKD3 FASTKD4 FBXO5 FKBP2 FKBP5 FRMD1 FRMD6 GABRB1 GALNT10 GALNT2 GDAP1L1 GDF7 GFOD1 GJA10 GLO1 GLYATL3 GPR137B GPR17 GRHL2 GRIK3 GRIN3A GRIN3B GRIP2 GRM8 GTF2H4 GTF2IRD2 GTF3C1 GTPBP6 GZMA H1-6 H2AC1 H3C15 HAPLN1 HAUS7 HCK HEATR9 HIPK1 HLA-B HOXA11 HOXD3 HOXD4 HSPA6 HTRA4 HUS1 IL17REL IL27 ING1 INPP1 IRF2BP2 IRF8 IRGM ISL1 ITGB3BP IWS1 JPH2 KANSL1 KCNA1 KCNH3 KCNJ4 KCNK12 KCNK7 KCNV2 KCTD10 KCTD14 KISS1R KLK4 KLK7 KPTN KRTAP12-3 KRTAP20-1 KRTAP3-1 KRTAP5-10 KRTCAP3 LANCL2 LDHA LEFTY2 LEKR1 LHFPL1 LILRA4 LILRA5 LMX1A LPGAT1 LPIN2 LRIF1 LRP1 LRP6 LRRFIP1 LRRN2 LSAMP LTA4H LUZP2 LYZL4 MACC1 MAGEA4 MAGEE1 MAMDC2 MAP3K3 MAP4K2 MAP6 MARCHF2 MAU2 MBD4 ME1 MED19 MEN1 METTL18 MOCS2 MOSPD1 MPPED2 MPV17L2 MROH6 MRPL12 MRPL21 MRPL38 MRTFB MST1R MT4 MTFMT MTMR7 MTRES1 MTRR MYF5 MYOD1 NAMPT NCAPG NCF4 NCMAP NDUFAF8 NDUFB3 NKTR NLRP10 NLRP7 NME1 NOC3L NOL10 NOP16 NOTCH4 NPTX2 NRARP NRG2 NRN1L NRP2 NSL1 NTAN1 NTF4 NTN1 NUB1 NUDC NUP50 NXF1 OASL ODAM OGT OLR1 OR10AG1 OR10S1 OR13H1 OR13J1 OR1N1 OR2A25 OR2T34 OR4D2 OR52N2 OR5M11 OR5P3 OR6T1 ORC3 OTULIN PACSIN1 PAFAH2 PAICS PAK6 PAPSS1 PARP14 PARP6 PATL1 PAX6 PCARE PCDH19 PCDH9 PCK2 PCNP PCNT PCNX4 PDC PDIA6 PEX6 PGAP3 PHETA1 PHLDA3 PHLDB3 PI4K2A PIN1 PIP4P1 PLAGL2 PLCH2 PLK1 PLSCR5 PM20D2 PMS2 PNLIP POC1A PODNL1 POLE POLE2 POLR2I POMC POU2AF1 PPIG PPP1R1A PPP1R9A PPP4R3B PRDM1 PRKACB PRNP PRPF39 PRR13 PRR27 PRSS53 PRSS8 PRX PSMD5 PSPH PTK6 PUF60 PUM1 PXDC1 RAB11FIP2 RAB33A RAB41 RAD51B RALBP1 RASD2 RBMS2 RCE1 RDH12 RESF1 RFX5 RFX7 RHBDD1 RIC1 RIC3 RIMBP3 RNASEH2C RNF180 RNMT ROPN1L RPL14 RPL34 RPL37 RPL6 RPL9 RPLP0 RPS14 RPS19 RPS28 RRM1 RRM2 RRP36 RTCB RTP4 RUNX3 SACK1A SAMSN1 SART1 SATL1 SCAP SCN3B SDR16C5 SEC61A1 SEMA3F SEMG2 SENP5 SERPINA9 SESTD1 SF3A1 SFRP4 SGCD SH2D1B SHD SKA2 SLA2 SLAMF8 SLC17A8 SLC38A2 SLC39A5 SLC4A4 SLC6A19 SLU7 SMAD2 SMARCD2 SMIM21 SMTNL2 SOFU1 SP3 SP6 SPACA3 SPATA18 SPATA45 SPEG SPN SPRYD4 SPSB2 SREBF1 SRGAP3 SSRP1 ST6GAL2 STAT4 STMN4 STOM STON1 STRA6 STUM SWI5 SYDE2 SYNE2 SYT3 TAF1D TBATA TBC1D22B TBC1D26 TCTN2 TESC TFAP4 TGFB3 THAP5 TIFA TIMM8B TM4SF18 TMCC2 TMEM119 TMEM161A TMEM202 TMEM236 TMEM266 TMEM268 TMEM41B TMEM50A TMOD1 TMOD4 TMUB1 TNFSF9 TNNT2 TOMM40L TOP3B TOR1AIP2 TPST1 TPST2 TREX2 TRIM61 TRIM7 TRMT112 TSKS TSPO2 TSPYL1 TSPYL5 TSSK6 TUBA3C U2SURP UBAP2 UBC UHRF2 UMOD UNC50 UPK3A USP7 UVRAG VAMP8 VANGL1 VAPB VIPAS39 VPS11 VPS53 WAPL WDR76 WNT5B WNT7A XKR8 YIF1A YIPF6 YTHDF3 ZBTB21 ZBTB43 ZC3H12B ZC3H12D ZC3H15 ZFP36L1 ZKSCAN8 ZMYM4 ZNF134 ZNF211 ZNF449 ZNF454 ZNF496 ZNF564 ZNF586 ZNF607 ZNF655 ZNF707 ZNF772 ZRSR2 ZYG11B

Column: ppat.1010013.s006.xlsx-Tabelle1-Unnamed_0
Caption: U251-MG cells (Fig 2A and 2B), of which 31 were confirmed in GIMEN cells (**S2 Table**)  Secondary Screen hits.Effect of the 55 siRNA hits in U251-MG and GIMEN.(XLSX)  Click here for additional data file
Genes (49): AP5S1 APLP2 APOBEC3G ARHGAP29 B4GALNT3 C12orf76 COPG1 COPZ1 CUL3 EIF2B1 FANCF FBXO5 FKBP2 GABRB1 HOXA11 HOXD3 HOXD4 KANSL1 KCNK12 KCTD10 LEKR1 MOCS2 MOSPD1 MTFMT NOL10 NRARP NXF1 PM20D2 POLE POLE2 POLR2I PRDM1 PRNP PRSS8 PUF60 PUM1 RDH12 RRM1 RRM2 SF3A1 TBATA TIMM8B TMCC2 TRIM7 TSKS USP7 YIF1A ZFP36L1 ZRSR2
